Paper: PMC5597608 (part 3 of 6)
Source: Rummagene, which extracts columns of genes from supplementary tables. Genes are given as human symbols even where the study used another organism, and not in the table's order.

Column: 41598_2017_10675_MOESM4_ESM.xlsx-Table_S5-Unnamed_25
Caption: genes, motor disease (162 genes), and brain malignancy (1,188 genes) (Fig. 10, Supplement B: **S10A,B**)  Supplement B Part 2
Genes (1232): A2M AADAT ABAT ABCA4 ABCA8 ABCB1 ABCG2 ABHD3 ABLIM1 ABLIM2 ACAN ACOX2 ACSS1 ACTA1 ACTC1 ACVR1C ADAM22 ADAMTS10 ADAMTS14 ADAMTS4 ADAMTS9 ADAMTSL1 ADAMTSL4 ADAP2 ADCY1 ADCY3 ADGRA2 ADGRA3 ADGRL2 ADGRL3 ADIRF ADM2 ADORA2A ADRA1D ADRA2C AFAP1L2 AGPAT5 AGT AIF1L AJAP1 AKAP1 AKR1C1 ALDH1A3 ALDH2 ALOX12 ANGPTL2 ANGPTL4 ANK1 ANK3 ANKEF1 ANKLE1 ANKRD13B ANKRD18B ANKRD36 ANP32B AOX1 AP3B2 APCDD1L APLN APOBEC3B APOBEC3F APOBEC3G APOE APOL1 APOL3 AR AREG ARFGEF3 ARG2 ARHGAP20 ARHGAP6 ARHGDIB ARHGEF16 ARHGEF26 ARHGEF3 ARL4A ARNT2 ARSI AS3MT ASF1B ASNS ASRGL1 ATAD2 ATF3 ATG9B ATP13A2 ATP1B1 ATP1B2 ATP2A3 ATP6V1G2 ATP8A1 B3GNT4 B3GNT5 B4GALNT1 BAIAP2L2 BARD1 BATF3 BCL2 BCL2L11 BEGAIN BEND3 BHLHE40 BHMT BIRC3 BIRC5 BLTP3A BMAL2 BMP4 BMP6 BMPER BMPR1B BORCS8 BRCA1 BRCA2 BRI3BP BRME1 BRSK2 BSN BST2 BTG1 BTG3 C11orf87 C11orf96 C17orf58 C1QL1 C1QTNF1 C1QTNF2 C1QTNF6 C1R C1orf21 C1orf54 C2CD4C C2orf72 C5 CA13 CAB39L CABLES1 CACHD1 CACNB4 CADM4 CALCRL CAMK1D CAMK1G CAMK4 CAPS CAPS2 CARD9 CARHSP1 CASKIN1 CASP2 CATSPER1 CBLB CBX2 CCDC102B CCDC138 CCDC14 CCDC171 CCDC74B CCL11 CCL2 CCL20 CCL26 CCL28 CCL5 CCND2 CCNE1 CCNE2 CCRL2 CD274 CD4 CD82 CD83 CDC20 CDC25A CDC42EP5 CDC6 CDC7 CDCA7 CDH2 CDH24 CDHR1 CDK14 CDK15 CDK2 CDKN2B CDKN3 CDT1 CDX1 CEACAM19 CEBPG CELSR1 CENPK CENPU CENPV CEP15 CERS1 CFAP20DC CFAP44 CGAS CH25H CHAC1 CHAC2 CHAF1B CHAT CHDH CHRNA5 CHRNA7 CHST10 CHST15 CISH CITED4 CKB CLCN5 CLDN11 CLEC3B CLMB CLMN CLMP CLN6 CLSPN CLU CMKLR1 CNGA3 CNIH2 CNKSR3 CNN2 COCH COL14A1 COL22A1 COL25A1 COL2A1 COL4A4 COL6A3 COLEC12 COLQ COMMD3-BMI1 CPA4 CRACR2B CREB5 CRISPLD2 CRLF1 CSGALNACT1 CSPG5 CST2 CTF1 CTH CTSV CX3CL1 CXCL1 CXCL16 CXCL5 CXCL6 CXCL8 CYP1B1 CYP26B1 CYP27B1 CYRIA CYS1 CYTIP CYYR1 DAAM2 DACT1 DAPK1 DAW1 DCDC2 DCLRE1B DCSTAMP DCTPP1 DDN DEK DEMA1 DENND2A DENND2D DERL3 DGKB DGKH DGKI DHRS13 DHRS3 DIO2 DIPK2A DKK2 DLGAP1 DLGAP5 DLX1 DMC1 DMPK DNAH8 DNAJC9 DNASE1L1 DOLK DONSON DSCC1 DSN1 DTL DUOX2 E2F1 E2F7 EAF2 ECM2 ECSCR EDN1 EDNRB EEPD1 EFEMP1 EFNA5 EGF EGR1 EGR2 EGR3 EGR4 EID1 EIF4EBP1 ELANE ELAPOR2 ELOVL2 ELOVL5 ELOVL7 EMILIN2 EMP2 ENC1 ENO2 ENO3 ENTREP2 EPHA5 EPHB6 EPHX1 EPHX4 EPOP ERAP1 EREG ERG ERMN ERRFI1 ESAM ESM1 ESPNL ETS2 EVA1B EVA1C EXO5 EXOSC8 EXPH5 EXTL1 EZH2 EZR F2R F2RL1 F2RL2 F3 FAAP24 FABP4 FABP5 FAM111B FAM117A FAM117B FAM131B FAM13C FAM161A FAM184A FAM221A FAM241A FAM53A FAM81A FANCA FANCG FANCL FAXC FAXDC2 FBLL1 FBLN7 FBXO5 FBXO6 FERMT1 FGFBP3 FGFR3 FKBP5 FLRT2 FLT1 FLT4 FNDC1 FOS FOXA1 FOXD2 FOXM1 FOXO1 FOXQ1 FRMD3 FRMD4B FRRS1L FZD2 FZD3 FZD4 FZD5 FZD8 FZD9 G0S2 GAL GALNT16 GALNT18 GAP43 GATA6 GBP1 GBP4 GCH1 GCNT4 GDF1 GDF6 GFPT2 GGCT GGT5 GJA5 GJC1 GK GLI1 GLIS1 GLT8D2 GLYCTK GMNN GNAO1 GNG7 GPC6 GPR137C GPR150 GPR160 GPR161 GPR162 GPR3 GPR68 GPRC5B GPRIN1 GPSM3 GPT2 GPX1 GRB10 GRIN2A GRM2 GUCY1A2 GUCY1B1 GXYLT2 H2AC6 H3C1 H3C10 H3C3 H3C4 HAPLN3 HAS3 HCN3 HDAC5 HELLS HENMT1 HEPH HERC5 HES4 HES6 HEYL HHEX HHIP HIVEP3 HLA-A HLA-B HLA-C HMCN1 HMOX1 HNRNPAB HOMER1 HOPX HPDL HPSE HRCT1 HRH1 HS3ST1 HSD17B6 HSPA1L HSPB6 HSPB8 HTRA3 ICAM1 ICOSLG ID2 IFI27 IFI44L IFITM2 IFITM3 IFNAR2 IGFBP1 IGFBP3 IGFBP5 IGFN1 IGSF10 IGSF3 IL11 IL12RB2 IL17D IL17RB IL17RD IL17RE IL21R IL27RA IL34 IL6 IL6R IL7R IMPA2 INHBE INSR IQCB1 IQSEC2 IQSEC3 IRAK3 IRAK4 IRF2BPL IRF9 IRX3 IRX5 ISG20 ISM2 ISOC1 ITGA1 ITGA10 ITGA2 ITGA2B ITGA6 ITGA7 ITGB1BP2 ITIH3 ITPR3 ITPRIP ITPRIPL1 IVNS1ABP JAK3 JAM2 JDP2 KALRN KCNA1 KCNC4 KCNG1 KCNJ2 KCNK15 KCNK2 KCNQ5 KCNT2 KCTD12 KCTD14 KCTD16 KHK KIAA0040 KIF1A KIF20A KIF2C KIF5C KISS1 KISS1R KITLG KLF10 KLF11 KLF4 KLF5 KLHL13 KLHL23 KLHL30 KLHL41 KLHL42 KMO KREMEN1 KREMEN2 KRT14 KRT15 KRT16 KRT18 KRT9 KRTAP1-5 KRTAP2-3 KRTAP4-9 L2HGDH LACC1 LAIR1 LAMA1 LAMC2 LASP1NB LCP1 LDAF1 LDB3 LDHD LEF1 LEP LHFPL2 LIN7B LMNB1 LMNTD1 LMO4 LOX LOXL4 LRAT LRATD2 LRFN4 LRP11 LRP4 LRP8 LRRC17 LRRC8B LRRC8C LRRCC1 LRRN3 LRRN4 LTBP1 LXN LY6G5B LY6K LYPD5 LYPD6 LYPD6B LYRM9 MAF MALL MAMDC4 MAN1C1 MANEAL MAOA MAP2 MAP2K3 MAP3K8 MARCKSL1 MARK1 MASP1 MBNL3 MBOAT1 MCM10 MCM2 MCM3 MCM4 MCM6 MCM7 MCUB MEDAG MELTF MEOX1 MEOX2 MEST MEX3B MFAP5 MGAT3 MISP MKX MMD MME MMP1 MMP11 MMP19 MMP2 MMRN2 MOCOS MPP4 MRPL53 MS4A4A MSH2 MSH6 MSR1 MSTN MT1E MT1F MT3 MTAP MTHFD2 MTURN MX1 MXRA5 MXRA8 MYB MYBL1 MYBL2 MYH11 MYH2 MYLIP MYLK MYO18A MYO19 MYOM1 MYRF N4BP2L1 N4BP3 NAALADL1 NALF1 NAMPT NAP1L3 NASP NAV2 NCOA7 NCR3LG1 NDP NDRG1 NDRG4 NEB NECAB1 NECTIN1 NEMP1 NEMP2 NETO2 NFATC1 NFATC2 NFIB NFKB1 NFKBIA NHEJ1 NHSL1 NHSL3 NIBAN1 NKX3-1 NLRP1 NOD1 NOD2 NOP56 NOS2 NPAS4 NPAT NPIPA1 NPIPA2 NPIPB4 NPTX2 NQO1 NR1D1 NR2C2AP NR3C2 NR4A1 NR4A2 NR5A2 NRCAM NRG2 NRGN NRP2 NRXN2 NT5C3A NT5M NTN1 NTNG1 NTRK3 NUDT8 NUP210 NXT1 NYAP1 OAS2 OAS3 OASL OGFRL1 OIP5 OLFM1 OLFML1 OLFML2A OLFML2B OLFML3 OLR1 OPCML OR2W3 ORC1 OSBPL6 OSR1 OTULINL OXT P2RX5 P2RX7 P4HA3 PABPC4L PADI2 PALM2AKAP2 PAMR1 PAQR4 PARD6A PARM1 PASK PBX1 PCBP3 PCDHB9 PCK2 PCLAF PCNA PCOLCE PCOLCE2 PCSK9 PDE4B PDE4C PDE4D PDE7A PDF PDK4 PDLIM3 PDXP PEAR1 PEG10 PER3 PEX11G PEX39 PGF PGLYRP2 PGM5 PHGDH PIEZO2 PIK3IP1 PIK3R3 PIM1 PIMREG PIPOX PITPNC1 PITX1 PKIA PKLR PKMYT1 PKP1 PLAAT4 PLAC9 PLAT PLCE1 PLCH2 PLCL1 PLEKHB1 PLK1 PLPP7 PLSCR4 PLXNA2 PLXNA4 PMAIP1 PMP22 PNP POLA1 POLD3 POLD4 POLE POLE2 POPDC1 POSTN POTEI POU6F1 PPARG PPAT PPM1E PPM1H PPP1R14C PPP2R2B PRC1 PRELP PREX1 PRG4 PRIM1 PROCA1 PROCR PROSER2 PRPS2 PRR16 PRR19 PRRG4 PRRT1 PSAT1 PSCA PSIP1 PSMC3IP PSMG1 PSPH PTCH1 PTGDR2 PTGER3 PTGIR PTGS2 PTHLH PTPN3 PTPRB PTPRO PTTG1 PURG PYGM PYGO1 PYROXD2 RAB15 RAB27A RAB27B RAB30 RAB37 RAB4B RABGEF1 RAC2 RACGAP1 RAD51 RAD9B RADIL RAG1 RAMP1 RAPGEF5 RAPH1 RASA4 RASA4B RASD1 RASD2 RASGRP1 RASGRP2 RASGRP3 RASL11B RBAK RBBP8 RBM14-RBM4 RCAN2 RDH10 RDH5 RELB RELL1 RERG RETREG1 RFC2 RFC4 RFLNA RFX2 RFXAP RGN RGS14 RGS16 RGS2 RGS5 RGS7BP RHEBL1 RHOU RIBC2 RIMS2 RIN2 RIPOR2 RIPOR3 RMI1 RMI2 RNF138 RNF144A RNF157 RNF19B ROR1 RORA RPL10L RPL41 RPP25 RPS6KA5 RPS6KL1 RPSA2 RRAGD RRM2 RTL9 RUNDC3B RUNX1 RUNX3 RXFP1 S100A4 S100A9 S1PR3 SAC3D1 SAMD1 SAMD5 SAPCD2 SATB1 SCARA3 SCG2 SCLY SCN11A SCUBE2 SCUBE3 SDC4 SDF2L1 SEC16B SEL1L3 SELENBP1 SELENOP SELPLG SEMA6A SEMA6D SEMA7A SERPINA9 SERPINB2 SERPINB7 SERPINE2 SERPING1 SERTAD4 SESN2 SETBP1 SFI1 SFR1 SGCD SH2D2A SH2D4A SH3PXD2B SH3RF2 SH3TC2 SHANK1 SHISA2 SHROOM2 SIAH1 SIDT1 SIGLEC15 SIK1 SLBP SLC16A1 SLC16A6 SLC1A4 SLC1A5 SLC20A1 SLC25A19 SLC25A29 SLC25A35 SLC2A12 SLC2A4 SLC30A1 SLC31A2 SLC37A1 SLC38A1 SLC38A11 SLC39A8 SLC3A2 SLC40A1 SLC43A1 SLC43A3 SLC44A1 SLC47A1 SLC6A15 SLC6A17 SLC6A9 SLC7A11 SLC7A2 SLC7A5 SLCO2A1 SLCO4A1 SLFN11 SLFN13 SLIT2 SMAD6 SMAD9 SMOC1 SNCA SNCG SOD2 SORBS1 SOX13 SOX4 SP4 SPAG1 SPATA13 SPDYA SPINT1 SPIRE2 SPNS2 SPRED3 SPTBN2 SPTBN5 SRP19 SRSF12 SSX2IP ST6GAL1 ST6GAL2 ST6GALNAC2 ST6GALNAC5 ST8SIA1 STAT5A STEAP1 STEAP1B STING1 STK26 STK38L STMN3 STON1-GTF2A1L STRA6 STRIP2 STUM STX11 STXBP6 SULF1 SULT1A1 SULT1A4 SUSD2 SVEP1 SYBU SYNE2 SYNPO SYTL3 SYTL5 TAF4B TBX19 TBXA2R TCEA3 TCF19 TCIM TCP11L2 TEK TENM2 TENM3 TENM4 TENT5B TEX15 TFAP2A TFAP4 TFPI2 TFR2 TFRC TGFB1 TGFB3 TGFBR3L TGIF1 TGIF2 TGM2 THBD THEMIS THEMIS2 THRB TIFA TIMP3 TIPIN TIRAP TK1 TLCD1 TLCD3A TLE2 TLL2 TLR9 TM4SF1 TM4SF4 TMC4 TMC6 TMEM100 TMEM119 TMEM130 TMEM132B TMEM140 TMEM150A TMEM151A TMEM200B TMEM201 TMEM217 TMEM221 TMEM40 TMEM42 TMEM52B TMEM62 TMEM88 TMPO TMT1A TMT1B TMTC1 TMTC2 TMTC4 TNC TNFAIP3 TNFAIP6 TNFAIP8 TNFRSF11B TNFRSF19 TNFRSF1B TNFRSF21 TNFRSF6B TNFSF15 TNFSF9 TNS2 TP73 TPD52 TPPP TRABD2A TRAF1 TREH TREX1 TRIB1 TRIB3 TRIM47 TRIP6 TRMT9B TROAP TRPA1 TRPV2 TRPV4 TSLP TSPAN1 TSPAN2 TTC39C TUBA3C TUBA3D TUBA4A TUBA8 TUBB1 TUBB2B TUBB4A TXNIP TXNRD1 TYMS TYRO3 UACA ULBP1 UNC5C UPP1 UQCC3 USH1C USP1 USP28 USP37 USP9Y VASH1 VASH2 VCAM1 VCAN VGF VLDLR VSIG10 VTN WBP1 WDHD1 WDR17 WDR76 WFDC1 WNT9A XYLB XYLT1 YPEL1 ZC3H12C ZCWPW1 ZDHHC14 ZFHX2 ZFPM2 ZNF182 ZNF214 ZNF296 ZNF365 ZNF367 ZNF385A ZNF468 ZNF488 ZNF587 ZNF664 ZNF671 ZNF703 ZNF724 ZNF732 ZNF90 ZNG1F ZNRF2 ZNRF3 ZSCAN30

Column: 41598_2017_10675_MOESM4_ESM.xlsx-Table_S5-Unnamed_27
Caption: genes, motor disease (162 genes), and brain malignancy (1,188 genes) (Fig. 10, Supplement B: **S10A,B**)  Supplement B Part 2
Genes (320): ABCA4 ABTB3 ACSS1 ACTA1 ACTC1 ACVR1C ADAP2 ADGRF5 ADGRL3 ADORA2A ADRA1D AGT AIF1L ALOX12 ANKRD36 APCDD1L APOBEC3B ARNT2 ATG9B B3GNT4 BIRC5 BMP4 BORCS8 BRME1 C2orf72 CACNB4 CAMK1D CAMK1G CCL26 CCL28 CCNE2 CD177 CDC20 CDKN3 CFAP44 CHAC1 CISH CLDN11 CLMN CLU COL14A1 COL22A1 COL2A1 COL4A4 CPA4 CRISPLD2 CX3CL1 CYP1B1 CYP4A11 DEFB109B DEFB129 DERL3 DIO2 DKK2 DLGAP5 DNAH14 DRC11L E2F7 ECSCR EID1 ENTREP2 EPCAM EPHA5 ERAP1 ERG EVA1B F2RL2 FABP4 FBLN7 FBXW10B FOXM1 FOXQ1 FRRS1L G0S2 GALNT18 GBP4 GGT5 GLI1 GLYATL2 GLYCTK GPC6 GPX1 HBG1 HBG2 HLA-A HLA-B HLA-C HMCN1 HRH1 HS3ST1 HSD3B1 IFI27 IFITM2 IGBP1 IGFBP5 IGFN1 IGSF9B IL6 IL7R INHBE IQSEC3 IRAK4 ISM2 ITGA2 ITPR3 JAM2 KCNA1 KCNJ2 KCNK15 KCNQ5 KCNT2 KCTD12 KCTD16 KIF20A KIF2C KISS1 KLF11 KLF4 KLRK1 KRT15 KRT16 KRTAP4-9 LRAT LRP1 LRRC8B LUM LY6K LYPD5 MAGEB3 MAGED2 MARCKSL1 MBD3L2 MEDAG MEIG1 MEX3B MMD MMP1 MMRN2 MORC4 MPP4 MRPL53 MS4A4A MSR1 MT3 MTF1 MTLN MX1 MYEOV N4BP2L1 NALF1 NANOGP8 NDRG4 NFKB1 NHEJ1 NIBAN1 NIPAL1 NLRP1 NOD2 NPC2 NQO1 NR1D1 NRGN NRM NRP2 NTN1 NTRK3 OIP5 OLFML2A OLFML3 OPCML OPN1LW OR10G7 OR2L8 OR2T27 OR4D5 OR4L1 OR4M2 OR5H14 OR5J2 OR7D4 OSBPL6 OTC OXT P2RX5 P2RX7 PADI2 PAN2 PAQR4 PATL1 PCDH18 PCDHB9 PCK2 PCOLCE PCSK9 PDE4C PDE4DIP PDF PENK PEX39 PGLYRP2 PGM5 PIMREG PIPOX PKD1 PLA2G10 PLCB2 PLK1 PLPP6 PNMA6A PODNL1 POSTN POTEE PPP2R2B PRL PROCR PRRG4 PSAT1 PSCA PSME2 PSPH PTGS2 PTTG1 PURG RAB27B RAB4B RAC2 RAMP1 RBAK RBM14-RBM4 RECK RERG RFLNA RILPL1 RIPOR3 RIT1 RND3 ROCK1 RORA RPL41 RRAS SAPCD2 SCN11A SCUBE3 SDAD1 SDF2L1 SERPINB7 SERPINE2 SERPING1 SIAE SIK1 SIT1 SLC1A4 SLC38A1 SLC38A11 SLC44A1 SLC44A2 SLC9B1 SLCO1A2 SMAD9 SNCG SORBS1 SPC24 SPCS2 SRF SRGAP2C ST8SIA1 STK38L STMN3 STRADB SULF1 SULT1A4 SYNE2 TAS2R39 TBC1D8B TBX19 TENM4 TEX28 TFR2 TGFB1 THBD THEMIS TIRAP TK1 TLE2 TLL2 TLR9 TMEM140 TMEM88 TMT1A TNC TNFRSF6B TPD52 TPRX1 TREX1 TRIB1 TRIM36 TRIM51 TRIM64 TROAP TSPAN2 TTLL6 TUBA3C TUBA3D TUBB4A UGT2B7 ULBP1 VANGL1 VCAM1 VCAN VIPR2 VLDLR VWC2L WBP1 YPEL1 ZFP14 ZIC1 ZNF217 ZNF367 ZNF449 ZNF814

Column: 41598_2017_10675_MOESM4_ESM.xlsx-Table_S5-Unnamed_28
Caption: genes, motor disease (162 genes), and brain malignancy (1,188 genes) (Fig. 10, Supplement B: **S10A,B**)  Supplement B Part 2
Genes (1046): A2M AADAT ABAT ABCA4 ABCA8 ABCG2 ABHD3 ABLIM1 ACAN ACOX2 ACTA1 ACTC1 ACTR3C ADAM22 ADAMTS10 ADAMTS14 ADAMTS4 ADAMTS9 ADAP2 ADCY1 ADCY3 ADGRA3 ADGRL2 ADM2 ADORA2A ADRA2C AGPAT5 AJAP1 AKAP1 AKR1B10 AKR1C1 ALDH1A3 ALDH2 ALOX12 ANGPTL4 ANK1 ANKLE1 ANKRD13B ANKRD18B ANP32A ANP32B AOX1 AP3B2 APCDD1L APLN APOE AREG ARFGEF3 ARG2 ARHGAP20 ARHGAP6 ARHGEF16 ARHGEF26 ARHGEF3 ARL4A ARLN ARSI AS3MT ASF1B ASNS ASRGL1 ATAD2 ATF3 ATG9B ATP1B1 ATP1B2 ATP2A3 ATP5MG ATP6V1G2 B3GNT5 B4GALNT1 BAIAP2L2 BARD1 BATF3 BCL2 BCL2L11 BEGAIN BEND3 BHLHE40 BHMT BIRC3 BLTP3A BMAL2 BMP4 BMP6 BMPR1B BRCA1 BRCA2 BRI3BP BRME1 BRSK2 BSN BST2 BTG1 BTG3 C11orf87 C11orf96 C17orf58 C1QL1 C1QTNF1 C1QTNF2 C1orf21 C20orf203 C2CD4C C2orf72 C5 CA13 CABLES1 CACHD1 CALCRL CAMK4 CAPS CARD9 CARHSP1 CASKIN1 CASP2 CBLB CBX2 CCDC102B CCDC138 CCDC14 CCDC171 CCDC196 CCDC62 CCDC74B CCL11 CCL2 CCL20 CCL26 CCL28 CCL4 CCL5 CCND2 CCNE1 CCNE2 CD177 CD274 CD83 CDC25A CDC6 CDC7 CDCA7 CDH2 CDH24 CDHR1 CDK14 CDK15 CDK2 CDKN2B CDT1 CDX1 CEACAM19 CEBPG CENPK CENPU CENPV CEP15 CERS1 CFAP20DC CFAP418 CGAS CH25H CHAC1 CHAC2 CHAF1B CHDH CHRNA5 CHRNA7 CHST10 CHST15 CIAO2A CISH CITED4 CKB CLCN5 CLMB CLMN CLMP CLN6 CLSPN CLU CMKLR1 CNIH2 COCH COL14A1 COL22A1 COL2A1 COL4A4 COL6A3 COLEC12 COLQ COMMD3-BMI1 COX6C COX7A2 CPA4 CRACR2B CRIPT CRLF1 CSGALNACT1 CSH1 CSPG5 CST2 CTF1 CTH CTSV CXCL1 CXCL16 CXCL5 CXCL6 CXCL8 CYP1B1 CYP26B1 CYRIA CYS1 CYTIP CYYR1 DACT1 DAPK1 DBF4 DCDC2 DCLRE1B DCSTAMP DCTPP1 DCUN1D5 DDN DEK DEMA1 DENND2A DENND2D DERL3 DGKB DGKH DHRS13 DHRS3 DIO2 DIPK2A DLX1 DMC1 DMPK DNAH8 DNAJC9 DONSON DPY19L2 DSCC1 DSN1 DTL E2F1 E2F7 EAF2 ECSCR EDN1 EDNRB EEPD1 EFNA5 EGF EGR1 EGR2 EGR3 EGR4 EIF4B EIF4EBP1 ELANE ELOVL2 ELOVL5 ELOVL7 EMILIN2 EMP2 ENC1 ENO2 ENO3 ENSA ENTREP2 EPCAM EPHX1 EPHX4 EPOP ERAP1 EREG ERG ERI2 ERRFI1 ESM1 ESPNL ETS2 EVA1C EXO5 EXOSC8 EXPH5 EXTL1 EZH2 EZR F2RL1 F2RL2 FAAP24 FABP4 FABP5 FAM111B FAM117A FAM117B FAM161A FAM184A FAM221A FAM241A FAM47E FAM53A FAM81A FANCA FANCG FANCL FAXC FAXDC2 FBLL1 FBLN7 FBXO5 FBXO6 FBXO9 FBXW10B FERMT1 FGFBP3 FGFR3 FKBP5 FLRT2 FLT1 FLT4 FOS FOXD2 FOXO1 FOXQ1 FRMD3 FRMD4B FRRS1L FZD2 FZD3 FZD4 FZD5 FZD8 FZD9 GALNT18 GAP43 GBP1 GCH1 GDF1 GFPT2 GGCT GJA5 GJC1 GK GLI1 GLIS1 GLYATL2 GMNN GNAO1 GPC6 GPR137C GPR150 GPR160 GPR161 GPR3 GPRIN1 GPT2 GRB10 GRIN2A GRM2 GTF3C6 GUCY1A2 GUCY1B1 H2AC6 H2AZ2 H3C1 H3C10 H3C3 H3C4 HAPLN3 HAS3 HCN3 HDAC5 HEBP1 HELLS HENMT1 HERC5 HES4 HES6 HEY2 HEYL HHEX HINT3 HIVEP3 HLA-A HLA-B HLA-C HMCN1 HMGN5 HMOX1 HNRNPAB HOMER1 HPDL HPSE HRCT1 HRH1 HS3ST1 HSD17B6 HSPA1L HSPB8 HTRA3 ICAM1 ICOSLG ID2 IFI27 IGFBP1 IGFBP3 IGFN1 IGSF10 IGSF3 IGSF9B IL11 IL12RB2 IL17D IL17RB IL17RD IL17RE IL21R IL27RA IL6 IMPA2 INHBE INSR IQCB1 IQSEC3 IRAK3 IRAK4 IRF2BPL IRF9 IRX3 IRX5 ISG20 ISM2 ISOC1 ITGA1 ITGA2 ITGA2B ITGA6 ITGB1BP2 ITPR3 ITPRIP ITPRIPL1 IVNS1ABP JAM2 JDP2 JPT1 KALRN KCNA1 KCNC4 KCNG1 KCNK2 KCNQ5 KCNT2 KCTD12 KCTD14 KHK KIAA0040 KIF1A KIF20A KIF5C KISS1 KISS1R KITLG KLF10 KLF11 KLF4 KLF5 KLHL13 KLHL23 KLHL30 KLHL41 KLHL42 KMO KREMEN1 KREMEN2 KRT16 KRTAP1-5 KRTAP2-3 KRTAP4-9 L2HGDH LAIR1 LAMA1 LAMC2 LASP1NB LCP1 LDAF1 LDHD LEF1 LEP LHFPL2 LMNB1 LMNTD1 LMO4 LOXL4 LRATD2 LRFN4 LRP11 LRP8 LRRC8B LRRC8C LRRCC1 LRRN3 LTBP1 LXN LY6K LYPD5 LYPD6 LYRM9 LYZL2 LZIC MALL MAMDC4 MAN1C1 MANEAL MAP2K3 MAP3K8 MARCKSL1 MARK1 MASP1 MBNL3 MBOAT1 MCM10 MCM2 MCM3 MCM4 MCM6 MCM7 MCUB MEDAG MELTF MEOX1 MEOX2 MEST MEX3B MFAP5 MIMS1 MKX MMD MME MMP11 MMRN2 MOCOS MPP4 MRPL47 MRPL53 MSH2 MSH6 MSTN MT1E MT1F MT3 MTAP MTHFD2 MTURN MXRA8 MYB MYBL1 MYBL2 MYH11 MYO19 N4BP3 NAALADL1 NALF1 NAMPT NAP1L3 NASP NAV2 NCOA7 NCR3LG1 NDRG1 NDRG4 NDUFA1 NDUFAF1 NDUFAF4 NDUFB4 NDUFB6 NDUFS5 NECAB1 NECTIN1 NEDD8 NEK10 NEMP1 NEMP2 NETO2 NFATC1 NFATC2 NFIB NFIL3 NFKB1 NFKBIA NHSL1 NHSL3 NIBAN1 NKX3-1 NLRP1 NLRP10 NOD1 NOD2 NOP56 NOS2 NPAS4 NPAT NPIPA1 NPIPA2 NPIPB15 NPIPB3 NPTX2 NR2C2AP NR3C2 NR4A1 NR4A2 NR5A2 NRCAM NRGN NRP2 NRXN2 NT5C3A NT5M NTN1 NTNG1 NTRK3 NUDCD2 NUDT8 NUP210 NXT1 NYAP1 OAS3 OASL OGFRL1 OLFM1 OLFML1 OLFML2A OLFML2B OLFML3 OLR1 OPCML OR13H1 OR2L8 OR4N4 OR5H14 ORC1 OSBPL6 OSR1 OTULINL OXT P2RX7 P4HA3 PABIR1 PABPC4L PAICS PALM2AKAP2 PAQR4 PARD6A PARM1 PASK PCBP3 PCK2 PCLAF PCNA PCOLCE2 PCSK9 PDE4B PDE4C PDE4D PDE7A PDE8A PDK4 PDLIM3 PEG10 PER3 PEX11G PGLYRP2 PGM5 PHGDH PIEZO2 PIGW PIK3IP1 PIK3R3 PIM1 PITPNC1 PITX1 PKIA PKLR PKMYT1 PLAT PLCE1 PLCH2 PLCL1 PLPP7 PLSCR4 PLXNA2 PLXNA4 PMAIP1 PMP22 PNP POLA1 POLD3 POLD4 POLE POLE2 POPDC1 POSTN POTEI POU6F1 PPARG PPAT PPM1E PPM1H PPP1R14C PPP2R2B PRC1 PRIM1 PROCA1 PROSER2 PRPS2 PRR16 PRR19 PRRG4 PRRT1 PSAT1 PSCA PSG1 PSIP1 PSMB6 PSMC3IP PSMG1 PSPH PTGDR2 PTGER3 PTGS2 PTHLH PTPN3 PTPRB PTPRO PXMP2 PYGO1 PYROXD2 RAB15 RAB27A RAB30 RABGEF1 RACGAP1 RAD51 RAD9B RADIL RAG1 RAMP1 RAPGEF5 RAPH1 RASA4B RASD1 RASD2 RASGRP3 RASL11B RBBP8 RBM8A RCAN2 RDH10 RDH5 RELB RELL1 RERG RETREG1 RFC2 RFC4 RFLNA RFX2 RFXAP RGN RGS16 RGS2 RGS7BP RHEBL1 RHOU RIBC2 RIMS2 RIN2 RMI1 RMI2 RNF138 RNF144A RNF157 RNF185 RNF19B ROR1 RORA RPL10L RPL22 RPL22L1 RPP25 RPS12 RPS13 RPS25 RPS28 RPS6KA5 RPS6KL1 RRM2 RUNDC3B RUNX3 RXFP1 S100A10 S100A9 S1PR3 SAC3D1 SAMD1 SAMD5 SAPCD2 SATB1 SCARA3 SCLY SCN11A SCUBE2 SCUBE3 SDC4 SEC11C SEL1L3 SELENOP SELPLG SEMA6A SEMA7A SERPINB7 SERPINE2 SESN2 SETBP1 SFI1 SGCD SH2D2A SH2D4A SH3PXD2B SH3TC2 SHISA2 SIAH1 SIDT1 SKA2 SLBP SLC16A1 SLC16A6 SLC1A4 SLC1A5 SLC25A15 SLC25A19 SLC25A29 SLC25A35 SLC2A12 SLC2A4 SLC30A1 SLC31A2 SLC38A1 SLC39A8 SLC3A2 SLC43A1 SLC43A3 SLC44A1 SLC47A1 SLC6A15 SLC6A17 SLC6A9 SLC7A11 SLC7A2 SLC7A5 SLCO2A1 SLCO4A1 SLFN11 SLFN13 SLIT2 SMAD6 SMAD9 SMOC1 SNCA SNCG SOD2 SORBS1 SOX4 SP4 SPAG1 SPATA13 SPDYA SPINT1 SPIRE2 SPRED3 SPTBN2 SPTBN5 SRP19 SRRD SRSF12 SSX2IP ST6GAL1 ST6GAL2 ST6GALNAC2 ST8SIA1 STAT5A STEAP1 STEAP1B STK26 STRA6 STRIP2 STUM STX11 STXBP6 SULF1 SUMO3 SVEP1 SYBU SYNE2 SYTL3 TAF4B TAS2R20 TAX1BP3 TBX19 TCEAL6 TCEAL8 TCF19 TCIM TCP11L2 TEK TENM3 TENM4 TENT5B TEX15 TFAP2A TFAP4 TFPI2 TFR2 TFRC TGFB1 TGFB3 TGFBR3L TGIF1 TGIF2 TGM2 THBD THEMIS THEMIS2 THRB TIFA TIMM8A TIMM9 TIMP3 TIPIN TIRAP TLCD1 TLCD3A TLE2 TLL2 TLR9 TMC6 TMEM100 TMEM150A TMEM151A TMEM200B TMEM201 TMEM221 TMEM229B TMEM40 TMEM42 TMEM62 TMPO TMT1B TMTC1 TMTC2 TMTC4 TNC TNFAIP3 TNFAIP6 TNFAIP8 TNFRSF19 TNFRSF21 TNFSF15 TNFSF9 TPD52 TPPP TRABD2A TRAF1 TREH TREX1 TRIB1 TRIB3 TRIM47 TRIP6 TRPA1 TRPV2 TRPV4 TSLP TSPYL1 TTC39C TUBA3C TUBA3D TUBA4A TUBB2B TUBB4A TXNIP TXNRD1 TYMS TYRO3 UBE2Q2 UBXN2B UGT2B7 ULBP1 UPP1 UQCC3 UQCRH USP1 USP28 USP37 USP9Y VASH1 VASH2 VCAM1 VCAN VGF VLDLR VRK2 VSIG10 VTN WDHD1 WDR17 WDR76 WNK1 WNT9A XIAP XYLB XYLT1 YPEL1 ZBED8 ZC3H12C ZCWPW1 ZDHHC14 ZFPM2 ZNF214 ZNF257 ZNF267 ZNF283 ZNF32 ZNF365 ZNF367 ZNF488 ZNF671 ZNF705A ZNF724 ZNG1F ZNRF2 ZNRF3 ZSCAN30

Column: 41598_2017_10675_MOESM4_ESM.xlsx-Table_S5-Unnamed_29
Caption: genes, motor disease (162 genes), and brain malignancy (1,188 genes) (Fig. 10, Supplement B: **S10A,B**)  Supplement B Part 2
Genes (646): AADACL3 ABCB1 ABCG2 ABLIM2 ACOX2 ACTA1 ACTC1 ACTR3C ACVR1C ADAM21 ADAMTS14 ADAMTSL1 ADAMTSL4 ADAP2 ADGRA2 ADGRF5 ADGRL2 ADIRF ADM2 ADRA1D ADRA2C AFAP1L2 AGPAT5 AIF1L AJAP1 AKR1B10 AKR1C1 ALDH1A3 ANGPTL2 ANGPTL4 ANK3 ANKEF1 ANKLE1 ANKRD13B AOX1 AP3B2 APLN APOBEC3F APOBEC3G APOL1 APOL3 AR AREG ARFGEF3 ARG2 ARHGDIB ASNS ATF3 ATG9B ATP13A2 ATP1B2 ATP6V1G2 ATP8A1 BATF3 BEND3 BHLHE40 BHMT BIRC3 BMAL2 BMP4 BMP6 BMPER BRME1 BRSK2 C17orf58 C1QL2 C1QTNF1 C1QTNF2 C1QTNF6 C1R C1orf54 C20orf203 C2orf72 CAB39L CACHD1 CACNB4 CADM4 CALCRL CAMK1G CAPS2 CATSPER1 CBX2 CCDC102B CCDC196 CCL2 CCL20 CCL26 CCND2 CCNE1 CCNE2 CCRL2 CD209 CD274 CD4 CD82 CDC25A CDC42EP5 CDCA7 CDH2 CDT1 CELSR1 CFAP20DC CFAP418 CGAS CH25H CHAC1 CHAC2 CHAF1B CHAT CHRNA5 CISH CLEC12B CLEC3B CLMP CLSPN CNGA3 CNIH2 CNKSR3 CNN2 COCH COL22A1 COL25A1 COL4A4 COX20 CRCT1 CREB5 CSPG5 CT55 CTSV CXCL1 CXCL6 CXCL8 CYP1B1 CYP27B1 CYRIA CYS1 CYTIP DAAM2 DAW1 DCDC2 DDN DERL3 DGKB DGKI DHRS13 DHRS3 DIO2 DKK2 DLGAP1 DLGAP5 DMPK DNASE1L1 DOLK DONSON DUOX2 E2F7 ECM2 ECSCR EFEMP1 EGR1 EGR2 EGR3 ELAPOR2 ENC1 ENO3 ENTREP2 EPHB6 EPOP EREG ERG ERMN ESAM ESM1 ESPNL ETS2 EXOSC8 EXTL1 EZH2 EZR F2R F2RL2 F3 FABP4 FABP5 FAM111B FAM131B FAM13C FAM161A FAM184A FAM221A FAM81A FANCL FAXDC2 FBXO6 FBXO9 FBXW10B FNDC1 FOS FOXA1 FOXK2 FRMD4B FXR1 FZD2 G0S2 GAL GALNT16 GALNT18 GALNT8 GAP43 GATA6 GBP1 GCH1 GCNT4 GDF6 GFPT2 GGT5 GJA5 GJB5 GJC1 GLI1 GLT8D2 GNG7 GPR15LG GPR162 GPR68 GPRC5B GPSM3 GPT2 GXYLT2 H3C1 H3C10 H3C3 H3C4 HAS3 HBG1 HBG2 HDAC5 HELLS HEPH HERC5 HES4 HES6 HEYL HHIP HMCN1 HOPX HPDL HPSE HRCT1 HRH1 HS3ST1 HSPA1L HSPB6 ICAM1 ID2 IFI44L IFITM2 IFITM3 IFNAR2 IGBP1 IGFBP5 IGFN1 IGLON5 IGSF9B IL27RA IL34 IL6 IL6R IMPA2 INHBE IQSEC2 IQSEC3 IRF9 ITGA10 ITGA2 ITGA7 ITGB1BP2 ITIH3 ITPR3 IVNS1ABP JAK3 JAM2 JDP2 KALRN KCNC4 KCNQ5 KCTD12 KHK KIF1A KLF11 KLF4 KLF5 KLHL30 KREMEN2 KRT14 KRT16 KRT18 KRT9 KRTAP1-5 KRTAP4-9 LACC1 LASP1NB LDB3 LDHD LEP LHFPL2 LIN7B LOX LRP4 LRP8 LRRC17 LRRC8B LRRC8C LRRN3 LRRN4 LY6G5B LY6K LYPD6 LYPD6B LYRM9 LYZL1 MAF MANEAL MAOA MAP2 MAP3K8 MARCKSL1 MCM3 MEDAG MEST MFAP5 MGAT3 MISP MMP19 MMP2 MOCOS MRPL53 MS4A4A MSH6 MSTN MT1E MT1F MT3 MTAP MXRA5 MXRA8 MYB MYH2 MYLIP MYLK MYO18A MYO19 MYOM1 MYRF N4BP3 NALF1 NAV2 NCR3LG1 NDP NDRG4 NEB NFIB NFKBIA NIBAN1 NOP56 NOS2 NPIPA1 NPIPB4 NQO1 NR2C2AP NR3C2 NR4A1 NR4A2 NRCAM NRG2 NRP2 NRXN2 NTN1 NTRK3 NUDCD2 NYAP1 OAS2 OLFML1 OLFML2A OLFML2B OLFML3 OLR1 OPCML OPN1LW OR10H5 OR13H1 OR2W3 OR51C1 OR5M8 ORC1 OSBPL6 P2RX5 P2RY8 PADI2 PAMR1 PAQR4 PASK PBX1 PCK2 PCOLCE PCSK9 PDXP PEAR1 PEG10 PGF PHGDH PIK3IP1 PIM1 PITX1 PKLR PKP1 PLAAT4 PLAC9 PLAT PLCH2 PLEKHB1 PLG PMAIP1 PMP22 POLD4 POLE2 POSTN POTEI PPARG PPAT PPM1E PPP2R2B PRELP PREX1 PRG4 PROSER2 PRPS2 PRR32 PRRG4 PSAT1 PSCA PTCH1 PTGIR PTGS2 PTHLH PTPRB PTTG2 PURG PYGM RAB30 RAB37 RAC2 RAD9B RAG1 RAMP1 RAPGEF5 RAPH1 RASA4 RASD1 RASGRP1 RASGRP2 RASGRP3 RBBP8 RCAN2 RDH10 RDH5 RELB RERG RETREG1 RFLNA RGN RGS14 RGS16 RGS2 RGS5 RIPOR2 ROCK1 ROR1 RORA RPL10L RPP25 RPSA2 RRAGD RTL9 RUNX1 RXFP1 S100A4 S1PR3 SAMD1 SATB1 SCG2 SCLY SCUBE3 SDAD1 SDC4 SEC14L4 SEC16B SELENBP1 SELENOP SEMA6D SEMA7A SERPINA9 SERPINB2 SERPINB7 SERPINE2 SERTAD4 SFR1 SH2D4A SH3RF2 SHANK1 SHISA2 SHROOM2 SIGLEC15 SLC16A6 SLC1A4 SLC20A1 SLC25A19 SLC2A12 SLC30A1 SLC37A1 SLC38A1 SLC38A11 SLC3A2 SLC40A1 SLC6A9 SLC7A11 SLC7A2 SLC7A5 SLCO2A1 SLCO4A1 SLFN11 SLFN13 SMAD9 SNCG SORBS1 SOX13 SPINT1 SPNS2 SPTBN2 SRSF12 ST6GALNAC2 ST6GALNAC5 STAT5A STING1 STON1-GTF2A1L STRA6 STRIP2 SULF1 SULT1A1 SUSD2 SVEP1 SYNE2 SYNPO SYTL5 TAF4B TBX19 TBXA2R TCEA3 TENM2 TENT5B TEX15 TFAP2A TFAP4 TFR2 TFRC THBD THEMIS TIFA TIMP3 TIPIN TLCD3A TLE2 TLL2 TM4SF1 TM4SF4 TMC4 TMC6 TMEM100 TMEM119 TMEM130 TMEM132B TMEM201 TMEM210 TMEM217 TMEM42 TMEM52B TMT1A TMT1B TNC TNFAIP3 TNFAIP6 TNFAIP8 TNFRSF11B TNFRSF1B TNFRSF21 TNFSF9 TNS2 TP73 TPD52 TRAF1 TRIB1 TRIB3 TRMT9B TRPA1 TRPV2 TSLP TSPAN1 TUBA3C TUBA3D TUBA4A TUBA8 TUBB1 TUBB4A TXNIP UACA UGT2B7 ULBP1 UNC5C USH1C USP1 USP37 VASH2 VCAM1 VCAN VGF VLDLR VWC2L WBP1 WDR76 WFDC1 WNT9A ZFHX2 ZNF182 ZNF296 ZNF365 ZNF367 ZNF385A ZNF468 ZNF587 ZNF664 ZNF703 ZNF732 ZNF831 ZNF90 ZNRF3 ZSCAN5B
